Source: Rummagene, which extracts columns of genes from supplementary tables. Genes are given as human symbols even where the study used another organism, and not in the table's order.

Genes (185): PI4K2A PPM1G CXCL11 ALCAM ZFAND4 BICDL1 MAFG SLAMF8 RBM22 TMEM167B ATP11A AGK TNFSF9 UBFD1 CFL2 CFAP96 OSBPL11 DDI2 HPS5 ZNF879 ARRDC3 ATG12 SLC35F5 EFHD2 PTAFR PIP4P2 SWSAP1 SLC16A5 AZIN1 SNX12 HMGA1 ADRB3 VMP1 NR4A1 DNAJC13 PLAA BCL2L15 EIF4G2 CD274 CDKN1A CHMP4B DEPDC1B TTLL10 CORO1C NRAS NKIRAS2 PSMB10 NIP7 CASP3 RHEB CKB TMCC1 TMEM254 SPMAP1 CMC1 SDHC RBX1 GPATCH3 RAB33B DDX19A ARL4A HMGCS1 ARL8B TBCA RTN4 KLF6 PPP1R15B FSBP DRAM1 LIMA1 CPNE3 SMS RCAN1 TMX3 EMP1 TMSB10 ST3GAL6 SLC25A4 ACBD7 KRCC1 PNPO SNAP23 ZDHHC20 GOT2 STT3A RALBP1 OSTM1 GNPTAB C1orf174 ABHD17A RNF145 LYZ MTPN MRPL19 ACER3 EPDR1 UGP2 FBXL5 ZNF772 MKRN1 KDELR3 BNIP2 ATOSB REEP3 ATP6V1D KGD4 SDR39U1 INSIG1 MAP4K3 MYBL1 EEF2K ALG13 GLB1 NHLRC3 NUPR1 TGOLN2 PEA15 TEX264 SNN RWDD3 FOS MED30 STX2 FOXN2 CTSA ARL6IP1 COMMD8 ALDH1A1 SPATS2L RASAL1 PLEK GLCCI1 ATP13A2 PDK4 SPART ASB8 SNAPIN GALC KLF4 SLC25A44 BACH1 ATP6V1H CLHC1 EYA3 GTF2A2 INTS6L CHPT1 MAPK6 TGFBR1 UNG MAFB CDK2AP1 PAICS CAMKK1 GABARAPL2 TMED5 OTC VAPB TIMD4 ATP6AP2 TJAP1 ITGB1BP1 ARG2 BCKDHA SRM CTDSPL2 FNBP1L ARF4 PLN GADD45A RNF11 PRR15 ENTREP1 LUC7L FNTA MID1IP1 TRPC3 C1orf122 CANX TNFSF12 UBXN1 SOCS1 CCDC6 NDP CNTFR
Column: 12864_2025_12304_MOESM4_ESM.xlsx-Table_S4I_JELN_MAPTvsHC-Unnamed_1

Genes (1562): MIS12 DFFB PITPNM1 CD44 EIF2AK2 MSH2 CCSER2 FAM241B CAPZB NOD1 MATN2 FANCL SEMA4C SLC23A3 RAB3C FNDC5 TMEM236 PDCD4 RASGRF1 CASP3 MSRB3 RFXAP MTA2 RCSD1 GPM6B TRIM31 DNA2 OSGIN2 LIN7A SEC61B SHKBP1 JPT1 DNAJB4 DRC11 CCDC28A STOX2 MGAT1 FAM8A1 FSTL1 C1QL3 TMEM208 PGAP3 UBE2D4 SUV39H1 MAP4K3 IGSF6 CSRNP2 NDUFV3 TARBP2 POLA1 MFHAS1 LRRC10B TBC1D2B CD180 KRR1 HTT NEB PFKFB3 CRABP2 AEBP2 RBM20 LAMA4 EIF4A1 IFNGR1 CD96 KDELR3 YPEL2 TMEM132B ATP6V0B THEMIS2 KCNJ2 KCTD15 TMEM144 ACER3 DSTN TBPL1 GPR171 TMEM150A PRF1 BYSL IL2RA CDH11 DDI2 TGFA CTSW MTSS2 SLC35A4 TACR1 CHAC2 SYCE2 GFPT2 ORC2 PTPRE FOXA1 LAPTM4A TEX30 SYNJ1 TMEM9B SOBP SYNE3 RSL1D1 ZC3H15 PPARD COPS3 CLGN CITED2 NKAPD1 TPPP KDM4A POLR1F POU2AF1 SIAH1 EPS8 SNRPB SLC16A1 SIX5 BRD2 KANK4 SCYL3 PRKAR1B PSMD10 EGR2 TRIM47 PIGA RLIM DNAJA4 MDGA2 MEDAG RDH10 ZNF280D ST3GAL6 RBMS1 PIP4P2 MEGF8 SCML1 FAM228A SPI1 WDR81 PARD6G ACTR2 EAPP MLF1 SPARC OGG1 CTDSPL NUP50 PDIA6 KREMEN1 GART PAN3 TOE1 MBNL1 MFN1 TBC1D1 GMCL1 BLZF1 FANCD2 LMO3 BAG1 VWA1 CACNA1C FBXL7 C8orf48 GUCY2C TRIAP1 PPP4R4 CCDC85A ATG4A PGAM5 TIMP1 CAP2 SLC16A6 VXN HTR2B SLC22A16 EPN2 PLAU PRPF39 IL2RB NOL9 SLC4A4 TTC33 TMEM86A FOXD3 RBFOX3 TMEM200B TMEM71 USP25 HYCC2 IRF2 RBM7 TAPBP DNMT1 TRMT9B ADAMTS17 PIGS INTS6L TAF8 CNOT4 CNN1 RABIF RGS18 SGO1 NR4A1 DMPK ATP6AP2 GET1 CRPPA LPAR2 AMOTL1 ABRACL JPH1 ITGB2 KCTD18 NPC2 QDPR B3GALNT2 TSPOAP1 TMEM41A GAA GPR31 PTBP1 SRSF1 GTF2H3 CASZ1 ABI3 SLC18B1 PUS7L MOGS MISO1 DTNA ZNF667 MED15 ARHGEF12 FAM149B1 CALU EMCN LGI4 RAB24 ITGA9 GLTP PACC1 EVC SLC35C1 UBE2G1 KLF7 GLI2 RARB MPZL1 EFS NIPAL3 NAA35 ADAM17 P2RY10 RBCK1 TM2D2 IRF9 GNB4 WAS RAP2A PSKH1 DESI2 ADRB3 RIOX2 CHCHD4 ICOS BTC BUB3 SRPK2 VPREB3 ADORA3 TJAP1 FRZB DPH6 LRIG1 ZBTB11 CCDC40 HSPB6 RNF149 ATP6V0A2 BAK1 CCN1 VPS25 CACNA1D SI SPSB1 SLC37A2 POP7 MPV17 IL17RD BCL2L15 RASGRP3 ANAPC4 EWSR1 PGM5 TAF1D KBTBD4 DGKG EGLN1 GFI1 AVL9 FLRT2 TMEM179B SND1 MAP2K4 BLOC1S2 CEP95 WDR47 YWHAZ MYH10 PLK4 UBALD2 SNRPF LURAP1 IPO7 FAM114A1 PCDH8 RHEBL1 NDRG4 TENT5A P2RY6 HAND2 C16orf54 ACTC1 DIMT1 GAPT CDK5RAP1 PTAFR CDKL4 CCDC9B ANKRD54 SPDYA SPSB4 SNX8 LMTK2 PINX1 PLP1 DENND2D RCBTB2 TAB3 CLEC4G MOSMO RFTN2 DNAAF8 TFRC TGM1 GAS2L2 RACK1 SELENON RAD52 PDXP MAN1B1 CAV2 PLGRKT CDC42SE2 GYS2 SCAMP4 APBB1IP MACIR CHAMP1 DNAL4 EFNB2 NFKBIA ACP2 RNF123 FBXL2 HMGN5 ZNF592 ETS2 FAM89B HOXC8 TPP1 PLAGL1 GKAP1 TESPA1 CDK2AP2 NIT1 SRSF9 SRSF3 AKIRIN2 TSPAN18 ATE1 PFN2 ARHGEF15 ZNF391 FMO4 MYL6 PPM1E ST6GALNAC4 STAT1 ZNF697 PTAR1 TRIB2 NDFIP2 MYPOP STAT4 BTBD1 ACOT7 CIAO2A GPR156 CDK1 DENND4B SBF2 HAND1 COL4A5 PCOLCE2 PKP4 ITGB7 FTO SH3BGR RELB THOC6 PRKRA LRRC8B OASL DENND4C ANXA3 HOXA10 NXF1 TMEM254 ATG4D IQGAP1 IPMK HECW2 ASF1B DCAF6 MTDH TNFSF8 DCAF11 SLC49A3 NLK LCP1 TMEM161B B3GNT5 CLEC4D DERL2 CHD7 BCAR3 ZYX CDS2 GGT7 XCR1 PLAA RAB5B SIN3B PPAT GRB10 CH25H ZNF2 C2CD2 GPR173 CLHC1 ERP29 PAPOLA GNPDA1 SLC15A3 FCHO1 CBLN4 PAIP2B PAX6 PRTG TBC1D9B PEG10 SYNPR NXPH3 SERPINB1 KAT6B DTD1 USP45 NT5M EDEM1 ANKRD35 ARID3A ITM2B LARP1 GRID2 CRMP1 CHIC1 SNX22 DHFR CD8A FOXRED2 RNF138 GNA15 BTF3 RNF170 PTGER4 KCNJ8 ISG15 NOG ARMC10 IL12RB1 PARN AXDND1 ARL8B ETNK1 GDPD5 TRMT13 IRF2BPL LRRC4C L1CAM MYD88 WWTR1 SHLD1 RAI2 TOP3A GPANK1 CTSH DDIT4 LFNG MYO19 FCSK TIFA STRN CLNK TTC21B PDLIM3 CTDNEP1 EMP2 ARMC7 C5orf15 PHKG2 TPPP3 KCNMA1 LPAR1 LRRC3 CENPF IGIP UTP3 CDKN2AIP SMIM12 FBXL5 GOLGA5 SMPX ASB11 TMEM176B CD34 BFSP2 RHOA LBR ITK PPP1CA SH3BP5L CMC1 ROS1 MPHOSPH6 MBLAC1 AFAP1L2 POPDC2 ACOX3 CAPN5 MS4A2 DCLRE1A RNF187 TRIM23 RASD1 PIGH OSR1 NSF MTMR1 RMND5B CANX MILR1 ABL2 GPR107 PPP1R37 SESN1 UBE2D1 DCK LMO4 LTBP4 IARS2 IL17RB PTGDS MAMDC2 ZNF25 ZNF384 ZC3H4 IFT140 GALNT5 ARMCX1 CDH7 VMA21 AP1S2 ZNF774 YOD1 FSCN1 TP53INP1 RBM23 MDM4 DHX15 CHST10 FHDC1 USP33 ERAP2 CCNA2 ITGA4 ABHD13 LYRM4 FLI1 PFDN4 MIGA1 ID2 PABIR2 LUM TENT5B NIP7 FBXO28 EPHA2 PAFAH1B2 AKR1A1 HS3ST2 PLEKHG7 CIRBP EAF1 RBPMS BAG6 ZC3HAV1L PCMT1 SLC39A9 PBXIP1 UBXN2B ABHD3 NEXN TADA1 FNDC4 ENOSF1 FOXJ3 KATNAL1 PEA15 MED24 MAP4 GMIP CRLF3 SAP130 TTC7A TET1 CHTF8 NAP1L5 CDKL5 PIK3AP1 ASXL2 ING5 PODN DQX1 PSD EPM2A KCND3 MTHFD2L VSTM4 CD93 EXOC6 LMOD1 CNPY3 GAL3ST4 LURAP1L HCLS1 MRPL9 ZNF174 DKK2 DNASE1L1 LBH CCDC107 IGSF3 EXOSC10 CRTAP ANKRD10 GPR180 MRPS12 ZNF609 IRF4 CERCAM SKAP2 DZIP1 EDNRA UBAP2L SIGIRR HDDC2 ARFIP1 CHRM2 FLII GABRD GNAO1 ZC2HC1A LTBR EIF2AK1 ASAP3 MICU3 MB SSR1 POFUT4 MEOX2 IHO1 KLF4 TBX19 NUCB1 TUSC3 TDRD7 SLC13A5 TMCC1 TMEM33 NUSAP1 PPP1R3C SH2B2 KCTD7 XAB2 PSMG3 SNRK SLC25A23 TBCD PSMA4 EFCAB14 PPIP5K1 MINDY4 LGALS8 RARRES1 UBASH3A CUL5 TSPAN13 SP5 RAB8B RB1CC1 XKR8 TSPAN5 ADRB1 SCARB1 TLR5 ZDHHC13 TNFRSF18 TRMT10A IL7R GULP1 ABHD10 UBE2G2 SLCO2B1 ARHGAP18 FIZ1 MFSD6L BTG1 XAF1 NEDD9 PARD3 ACER2 DNAH1 CCDC102A PHF2 SMIM15 ARL6 IDS TRIM11 FHL5 ANGPTL2 ZNF112 CHURC1 PDXK SOSTDC1 KYNU FXR1 ENOX1 IMMP2L MALT1 BCL7B DACT1 KL SIX1 SNX11 GPR63 TVP23B TRIM52 ZNF772 ARHGDIB CD81 TSC22D3 LPCAT2 TMEM218 RFWD3 NDE1 KRT80 GRPEL1 PPIF URM1 ATOX1 GGA2 TGFB1I1 TOR2A INIP CASP8 KNTC1 FAM161A AIMP1 CPT1A SCIN CTLA4 HELLS MAP3K1 HMGA1 SLC66A3 CERS2 SGCE ARHGEF25 ALKBH5 DMGDH ULK3 FBXW4 GRAMD2B MEN1 CDKN1B SMARCA4 EIF4E3 GADD45B PALB2 TRIM62 PARP12 PIM1 BATF HRH1 PLN DAZAP2 HOXD9 METTL15 TMEM121 PIGU B4GALT5 COPZ1 RRN3 CD74 ST3GAL5 DIPK2A SASS6 DNAJB5 CCN4 MAP3K11 PDCD6 DCAF7 CENPB ADAMTS13 SLC25A44 C5orf22 CYB5B PLEKHA2 ATL2 DTX3L CBY1 ATP11C ZNF624 DOCK10 ARHGAP4 SMTN RDH11 CPE ENTREP1 MIF4GD CXCR6 SRC TMOD3 OSTF1 RAPGEF5 GLIPR2 LZTS2 DMWD FAM117A PFAS CSRP2 CHRDL2 NDRG3 CAVIN1 DNAAF9 MERTK PCDHA11 MTCH2 SLC2A12 NT5C1A PSPC1 COXFA4 TGFBR3 PIMREG ADAMTSL4 SLIT2 BIN2 VPS36 TMEM40 GLI3 IFT56 NBR1 DTWD2 GOLIM4 KLHL42 ANKRD45 MTUS1 ASF1A SCD OSTC FIGNL1 GDF10 HTATIP2 PXMP4 STK17B TAF9 HIP1R SRSF10 PEX12 CXCL14 TSPAN33 NPTN FZD8 SEMA3A WDR55 FGFR3 ANKZF1 PCDHA5 PRDX1 ESCO1 SLC25A3 ARL13B ARHGAP24 MBTPS2 RCN2 MCM2 DPYSL2 STAT3 SCO1 GADD45A CKS1B ADA2 NRAS SCAMP5 CAPRIN1 PHACTR4 PCSK7 GPX8 DPY19L4 PRMT6 TRIR TMEM176A MIPOL1 ERP27 MTF1 ENAH NEU1 NCF4 CERS6 IDI1 GMFB MAP2K3 SCRG1 STING1 RAVER2 PDE8A ZNF23 CHST4 CDC37 GLDN UBXN4 DUS1L RAP2C PCNA PDIA3 MINDY1 LPP EP300 FBXO7 GRIP1 CSRNP3 SYVN1 EIF5B POLR1C NUDT17 ELF2 PDZD11 KITLG ELP1 RUNDC1 IRF6 INTS15 NRK KIF15 MTRFR RECK CSMD3 H2BC11 ECE2 BICRA LETM2 PSMB8 TP53I3 CD86 DUSP3 PARD6B THBS1 RIDA PTGFRN TENT4B RGMA PRELID3B OPTC C11orf52 RIMS1 TUSC1 THEMIS NRG1 ARF6 SLC2A1 MTRF1L PDGFRL CCDC170 GDF9 TMEM178B SMCO1 APOO ECT2 LRRN2 ST6GAL1 GEM C1QBP ABHD6 IGFBP5 RRP9 REEP2 CYFIP2 DPT ZFPM2 LHX6 ANGPT4 VIPAS39 NOVA1 CPQ ODAD2 CD99L2 VASN ALG13 NUBPL HMOX1 RHEX HLF TMEM128 HDDC3 FEM1C ZMAT3 BRI3BP FAM3C C1GALT1 MYOM3 MSANTD4 UXT TPH1 LRRC19 CGN CCDC43 TADA3 CYP51A1 CYB561D1 MXI1 VGLL3 KICS2 MCOLN2 SYK TGFBR1 RAB42 LITAF SERTAD3 IL17D ST6GALNAC5 FAM131B ITGBL1 EPHA7 SLAIN1 MYC LAG3 STARD13 CDK17 UBLCP1 FAM204A HCFC1R1 INO80 RNF141 CBX7 PTPA MARCKSL1 PRDM1 ORMDL1 CNOT6 MMD TMEM170B CYTH3 TMEM97 CORO1C ZNF606 CAPZA2 TAF2 COPB1 FAM124B TBC1D13 DCUN1D4 THPO MACROH2A2 SLC24A3 ARHGAP11A PLAC8 GAS1 KIT RBM12 HOMER1 FMR1 CRLS1 KCNJ16 ARID3B E2F8 SMIM5 ZSWIM6 ANO6 DNAAF4 SNN ASPA EPM2AIP1 MAP3K8 ADORA2B AMD1 FHL3 NFIB ITGA6 SUSD3 LRRC17 MED8 UBE2C PACSIN1 PDE1C FAM219B CAST HHEX FAM124A ARPC5 HSP90B1 COXFA4L3 ZDHHC6 LRP2 TSC22D4 PRIMA1 SH3TC2 TMEM273 EFCAB6 U2AF2 PLEKHB2 PCNX4 GTPBP8 CDKN1C GOLGA7B BUD13 ANGPTL3 IL23R LDLRAD3 MS4A8 PI15 H2AX ST8SIA4 CYTH1 KCNH6 PPWD1 OTC PARP11 IL10RA CLDN1 CHRAC1 KCTD11 PTGIS GATA3 PSAT1 IL2RG PAIP2 TCEAL1 EIF2B5 DAPP1 LIN54 GDNF ADSS1 NRROS TMEM185B NASP SLC25A15 ZMYM5 SEPSECS TMCO1 SLAMF1 MAP3K9 CDR2 PEBP4 MIX23 TINF2 GATA6 PRPF40B VAMP8 TMEM200A ADAM33 DOK1 SH3BGRL3 SMAD5 TMSB10 C12orf75 HIPK3 ZEB1 SOD3 FUS PDE5A FCER1A SRSF2 LYZ TNFAIP6 LSMEM1 WDR77 RNF207 ZAP70 RELA FHOD3 KGD4 SNRPD1 PLIN2 CHMP4B FOXA2 USP3 FCHSD2 PLCL2 BMAL2 WDR45B STOML3 EVI5L LIG3 CTSA TNFSF14 CDK2 STT3A ETAA1 PDE4D ERBB4 PARP1 NSMCE2 NECAP2 ELN GALC PPT1 PUS7 MCUB CRYAB NRSN2 DPF2 MRPL54 PTPN22 ABHD1 AKIRIN1 PLA2G3 ADPGK SYBU PEBP1 DNAAF6 CYTIP ETV3 SLC2A13 FAM216A PSPH CCL16 CXCL16 TRIM63 SIRT7 FAM107B PODNL1 ZNF782 PIK3CG STARD7 PHACTR1 RAB12 ANKRD55 CD28 ATG16L1 SAMHD1 PDGFRB UBE2L6 KIAA1549 DIS3L TUT7 FBXO45 CHPT1 PRTFDC1 NPAS3 KLHDC1 NID1 SEMA4D PDE7A GOLGA7 REEP3 GPR84 PITX2 TCEAL9 TRIM55 C4orf46 HARS1 CAMTA1 CCR2 APLN FNBP1L DCAF12 SSPN B3GALT4 TNFAIP3 TMEM268 YTHDF2 KCNS3 ABCB10 TNFRSF13B CABP1 ZNF800 CLIC1 TMEM134 ZNF713 GNAZ CRHR2 LAMC1 PPIL1 GALNT11 SCAMP1 ITGAM SGMS1 SEC11A HFE TNS1 RUVBL2 CAMK4 IL6R LPAR5 ZNF311 CRKL A2ML1 ATXN10 SELENOT LIX1 ATP6V1D TOPORS KCTD17 RCHY1 CDC14A NAA16 NT5C3A ZNF689 ADM2 MXD1 TTC39A FADD ARHGAP6 FOXF1 TRAPPC14 PGK1 SH2D6 ZDHHC12 GPN2 SYTL3 IL27RA BTD PPIL3 EBF4 BSDC1 SELL CENPL GUCY1A1 SLC6A16 TMEM67 HNRNPD CTF1 IMPA1 ZFP90 AIF1L TGOLN2 FGR ZFAND5 ZNRF2 COL5A2 VOPP1 GINS3 IVD HASPIN RBMXL1 ADRA2B TBC1D20 CCDC142 HTRA1 CD3G ENTPD3 STAC TMEM62 IL1RN LYSMD3 RAD51 SH2D3C RMP24 TAP2 C20orf96 CDC42SE1 SCN2B PLXNB3 ERCC3 POLE4 F11R VWA2 ENTPD4 ITPA SLC22A15 ATG13 GRB2 RPS6KA1 MDM2 DBN1 SGCA NOP16 CCNL1 UBE2V1 AJUBA HEXIM1 FKBP11 SH3D19 EDF1 BAG5 ARHGEF9 TCF12 PPP2R2B PLD2 PSMB7 VMP1 KIAA0513 ARL15 CLASP2 F13A1 TRIM32 EYA3 SNX10 MITD1 CD68 GRAMD1A SOCS5 KIFC1 BNIPL ZBP1 ZNF367 KLHL6 IPCEF1 PRIM2 ANKRD13A VPS4B MAP3K13 SYNDIG1 HSH2D XK CBFB TUBG2 MIMS1 RNF183 NREP MPHOSPH8 GALNT3 YAF2 MPDU1 APEX1 AKAP1 ELOVL6 CCRL2 RYR1 RUBCNL ANKRD44 PRELP GRID2IP SLC39A11 ATP2B2 SPRYD4 IGFBP6 LSM4 ZNF599 USB1 MOK RUNX1T1 RBM22 GMEB1 CCNI BAMBI PRXL2A ALG14 UBP1 SPC24 IGSF8 GCSAM DIP2B PPA1 AMOTL2 HLX LOXL3 PRKX MYG1 CHFR LIPA CCSAP CXCL11 NUP210 MPPED2 NICN1 GTSE1 ACP3 PLCL1 PCYT1B POLQ CIMIP2B SLC25A25 C19orf44 RNFT1 EIF4EBP2 NFIC BBS10 GOLM2 EMID1 ZNF496 THRA CNOT7 LYRM2 IRAG2 GRK4 GIMAP8 DRAM1 CNNM1 CCDC87 PATL1 ELMO1 PTPN9 AIFM1 CMAS BTBD3 RSPO3 FXYD1 GJC1 RBM14 HROB PLA2G5 P2RX4 PAN2 BHLHE41 IFNG ANKRD34A FGD1 SH3RF2 LIX1L MYBL2 WASF3 DESI1 RASA2 ZBTB7C PTP4A2 REL DYNLT1 TMEM209 H4C4 AGFG2 KLRG1 CCT6B MORC4 STAM2 MBD2 EEF1AKMT3 NECAP1 DSN1 FUBP1
Column: 12864_2025_12304_MOESM4_ESM.xlsx-Table_S4J_CPP_MAPIvsHC-Unnamed_1

Genes (900): ENO2 FCHSD2 FBXL5 TGFBR1 SYTL5 GPR171 PCMT1 MPHOSPH8 KDELR3 COX7A2L TRIM31 SH3BGRL MAP2K3 TRIM11 EXD3 PARP1 EAF1 LMOD1 MAN1B1 ST8SIA4 IRF6 IL7R AMOTL2 CD99L2 TRMT9B CYTH1 KPNA2 ZDHHC12 BATF CDKN2B ARL13B SCD5 PRDM1 DNMT1 TIMP1 TOR2A PDE8A ECE2 MED15 GAS1 CHST4 GNG12 ARHGDIB GAS7 RHNO1 POLR1F MOB4 CNP MYO19 CSDE1 ATL2 PEX12 SCARB1 CCN4 ARPC5 TP53INP1 TBC1D1 COPZ1 LPAR2 ENTREP1 PDLIM3 STARD13 PLEK2 STT3A VANGL2 JPT1 SCN2B BRI3BP FANCD2 TOPORS RAC1 RHOA PTGER4 SHH UBE2G1 EIF2B5 SI CYTIP UBAP2L FRZB ADORA2B MYC SIGIRR SLC35A4 PXMP4 CDC42SE2 KDM1B SLC35C1 ARHGEF12 NR5A2 COX5A SCAF11 TMEM62 PITX2 MED8 PPP1R26 PTPN22 CDKL5 SLC9C1 SLC2A1 MATN2 NFE2L2 TMEM97 LBH PLXNB3 UBE2E2 HDDC2 RBM22 FOXA2 PMM2 FBXO45 KCNRG ISG20 BAK1 EAPP USP25 SLC39A6 IFT140 PTBP1 HFE PARD6B GPA33 C8orf48 ST6GALNAC5 MEF2C PIGU UBE2C IL17RD IARS2 NDUFV3 MTR C1QBP CENPL PRKX TRIM55 TTC33 IL23R CDH7 CDKN1B TCFL5 ZEB1 SOCS5 UBE2N ZNF23 EFCAB6 EBF4 RMP24 CDIN1 IQGAP1 C5orf22 ZFP36L2 BAG1 BTF3 ENTPD3 BIN2 C16orf54 PPP6R1 EXOSC10 TFRC EWSR1 CA14 FTO VAMP8 UXT INO80 CDS2 NOVA1 PHKG2 AMOTL1 DZIP1 AEBP2 KCND3 POFUT4 TMCO1 DESI1 IFT52 SH2B2 P2RY10 PHF2 CEP128 KCNJ2 CCNA2 LAPTM4A RIOX2 IL6R TNFSF12 FAM8A1 STRN RBM20 AP3S2 CDK2AP2 SCML1 STAT3 BAG2 FNDC5 RNF123 ZMAT3 FOXJ3 NIP7 RFTN2 HCLS1 GUCY2C TJAP1 PCSK7 PLN ANGPTL3 OGG1 VPS4B MTRFR ZBP1 CHMP4B CCDC85A CCDC142 ZNF174 HERPUD1 CHAMP1 INTS2 DUSP5 PEG10 MINDY4 SESN1 LGI4 SPI1 RGMA DNAJA4 PGAP3 ARMCX1 KLHL6 EMCN GUCY1A1 GRID2IP UBE2D4 KCNH6 ENOX1 RCBTB2 SNN DCAF11 ZBTB20 TNFSF8 PLA2G3 PSMB8 TGFA RUNDC1 SOBP SKAP2 ZNF667 ZNF592 GPR63 EPHA4 EYA3 TBCD MIS12 LYSMD3 ABHD13 TRIAP1 SIRT7 HLF CRPPA KCTD17 BAG6 SCYL3 GEM BMP5 PARP11 FOXA1 LRP2 NT5C1A LAMA4 BTG1 TUSC1 ZBTB11 CAPZA2 NKAPD1 EPS8 TMEM268 PTPA XKR8 CD81 CHCHD4 MACIR ATOX1 CAPN5 ING5 GMFB GOLGA7B SLC25A3 CDK17 PIK3AP1 SOSTDC1 PBXIP1 CNPY3 CXCL14 NAA16 THEMIS2 PLAU ORC2 LIN54 PAIP2 SRGAP2 SERTAD3 ALG14 DAZAP2 KCTD18 LBR HSPB6 SPRYD4 TMEM170B YARS1 CDKL4 SEMA4C CKS1B RCN2 TMEM41A SPDYA KRR1 IGFBP7 ITPA DEDD2 SUV39H1 MOSMO POFUT1 DNASE1L1 FAM216A UBE2D1 GSTCD BCAR3 BBS10 SH3RF2 NIPAL3 CDC14A SCO1 CRMP1 TUSC3 ATE1 PTN LRRC10B TMEM132B GCSAM RDH10 CCBE1 SLC25A15 GGA2 ABHD6 SMIM5 HOXD9 PLIN2 RAB24 HMOX1 ANKRD13A ETAA1 CORO1C MMP9 ARL6 GALNT11 EMID1 MMD IHO1 SASS6 PSMB7 NUCB1 CERS6 TMEM40 C2CD2 TOE1 AACS PLCL1 POU2F3 ERMAP INTS15 FLII ZNF280D MEN1 SLAMF1 RBM7 SLA2 FCHO1 INTS6L TSPAN13 ARMC7 CCDC28A ATG4D MBLAC1 LARP1 PRXL2A GNB4 PIP4P2 ANKRD54 SRSF2 NPC2 KDM4A ZDHHC6 GDF9 DRC11 ARID3A DNAJC30 ZNF791 SLC34A2 HTT PSPC1 SMAP1 H3C7 PRDX3 PLGRKT L1CAM DCTN6 PIGH FHL5 ARHGEF15 GNAO1 PDZD11 MXD1 MEOX2 MSRB3 ERN2 OSR1 ZNF311 CCT6B GOLGA5 CMAS LTBP4 RIC3 FAM219B ADSS1 TGFBR3 HMGA1 PIK3C2A GALNT5 DHX9 TMSB10 LIN7A SRP14 TADA1 APLN ALS2 ST6GAL1 NPTN C1QL3 TGOLN2 FEM1C ETS2 SLC37A1 PDIA3 HOPX TINF2 ELOVL6 AGFG2 TSPAN18 GAPT ST3GAL5 HOXC8 ZNF774 NCOA4 TNK1 ABHD3 PITPNM1 UCP2 SCAMP5 TARBP2 SPC24 GOLGA7 GNA15 SLC37A2 ZNF496 SLC25A44 AJUBA SLC49A4 MAP3K9 CSRNP3 TUT7 MS4A8 DENND2D PIMREG CDH11 CLEC1A DIPK2A RAB7A LYRM2 WDR81 ARL8B SH3BP5L FILIP1 KATNAL1 LMTK2 CTSW IL17D ATP6V0B HSPA8 RARB CCRL2 TDRD7 SLC24A3 DCAF7 CCDC9 HECW2 CNOT6 C4orf46 PCDHA11 ABI3 MARVELD3 QDPR SLC39A9 GDPD5 FADD PKP4 HOMER1 PRKRA C3orf38 PARP12 ENTPD4 SERP1 CD96 GTF2H3 PRKAR1B C16orf46 STARD7 HOOK1 ALG2 RBBP9 NUP210 MFHAS1 HIP1R PTP4A2 ANKRD45 UBXN2B DDI2 CRKL BHLHE41 RNF186 NCALD C6orf136 CHPT1 GTSE1 ETNK1 SRC NXF1 GRAMD1A LPCAT2 KLHL42 DEXI RABIF MSH2 PLEKHB2 LIX1 NT5M ATP6V0A2 GPX8 RAB3C MAP3K13 SLC22A15 RAPGEF5 MTF1 VPS36 NRAS DHFR UBE2G2 RPS6KA1 LRRC4C KGD4 TMEM128 PHACTR4 SHPRH ATP6AP2 EPHA2 STING1 PDCD6 CANT1 ALKBH5 LURAP1 CNOT4 BTBD3 EPSTI1 CHRAC1 ZNF624 GATA6 TIGD7 LAMC1 MAMDC2 IL1RN TPPP3 IFNGR1 CHURC1 RNF149 MRPL43 MIGA1 VMP1 VGLL3 OTC THOC6 GPR31 RAB12 DMGDH ICOS LSMEM1 XK CGN ZFPM2 GOLM2 LSM4 ARPC3 MBNL1 PCDH8 HTATIP2 STAM2 TRIM47 GAA NID1 RNFT1 FOXF1 YPEL2 TMEM33 FAM124A SERPINB1 ASF1A ECT2 SNX11 GSDMA RCAN3 PODN MERTK SLIT2 ZMAT1 WASF3 NT5C3A MRPL9 AP1S2 LRRC19 CCDC39 PTPN18 CAAP1 DGCR8 MARCKSL1 ATP1B3 RMI2 PEBP1 PEA15 FXR1 POU2AF1 PKIA PPP2R2A REEP2 PRELID3B ERBB4 CHD7 TACR1 ZBTB14 NSF MTUS1 DESI2 RDH11 NOG HRH1 PCNX4 SH3BGRL3 MYD88 GLTP RCHY1 ADAMTS13 PPP1R37 SEPSECS ART4 AKAP1 BCL2L15 C11orf52 MIX23 MAP2K4 DKK2 MPHOSPH6 ZNF558 ZNF713 ITGB1BP2 RECK KCNS3 ADM2 CASP3 SLC23A3 IMPA2 IRF4 NEUROD1 LENG9 ARFIP1 SIX1 PABIR2 AIMP1 EPM2A NEDD9 GNPNAT1 LRRC17 GMIP NEU1 FBXW4 ANO2 PDXK RACK1 XAF1 ST3GAL6 GABRD DNAJB4 SNRPD1 CDC42SE1 MFN1 MINAR2 CTSA PSMA4 AKT3 C19orf44 ZSWIM6 ACER3 PCNA GNAQ CLEC4G NBR1 TVP23B RARRES1 GLDN ZFAND5 RPL37 RLIM RGS18 DOK1 IPCEF1 LMO4 EFNB2 CLIC1 AKIRIN1 KIAA0513 GRAMD2B YAF2 SMIM12 SRSF3 PDXP GPR180 BRCC3 ASF1B GPR173 LFNG LETM2 TAPBP RAP2A MPC2 SCD HSH2D SBDS LCP1 IKZF5 NXPH3 CITED2 BSDC1 ADRA2B PRTG CSRP2 LIPA NDE1 PPIF ITGB2 UBE2V1 DMPK FUT8 ITGA9 ARL15 MTRF1L KCTD7 SLC16A6 KIAA1549 HAL CENPF URM1 KNTC1 STARD8 SLAIN1 SIAH1 TMEM176A COXFA4 PTPN9 SCAMP1 CBX7 ZFP69 EXOC6 ABCB10 SLC51B TOP3A TMEM161B HDDC3 NUSAP1 UBP1 CCSAP TMEM185B PARN PIGA MYH10 NAP1L5 THAP1 IRF2BPL IGIP PFN2 KCNN4 CANX VMA21 IMMP2L PDE7A SEMA4D CAPZB PARD6G YWHAZ ABHD10 ZNF275 CMC1 TMEM121 TMEM71 VWA1 RASGRF1 NRG1 LURAP1L FNBP1L KLF4 FIGNL1 GPR108 MRPS12 ATP6V1D G6PC3 CCNI APOO USP45 SSR1 BLZF1 SRSF10 RRN3 IRF2BP2 SH3TC2 GADD45A SYNDIG1 HEPACAM2 CASR RAB42 PGAM5 TTC7A CAPRIN1 PPP1CA AIF1L ZBTB7C SAP130 KLHDC1 AXDND1 LRR1 DQX1 NFKBIA SLC25A22 CLHC1 FLI1 PFKFB3 ULK3 NAA35 TMPRSS15 EPHA7 FBXL2 MTCH2 SYVN1 SLC25A20 CHAC2 NFIB SLC18B1 RUNX1T1 CLGN IL1A MPDU1 AIFM1 HMGA2 RUBCNL EIF4E3 AVL9 PFDN4 CYB5B PPT1 CYFIP2 TEX30 TMEM200A PLAA VWA2 PSRC1 CDK2 NUDT17 ENAH B4GALT5 MAP3K11 DNAAF4 ZNF454 ELF2 TBC1D13 C1GALT1 SCRG1 ADA2 FAM131B MPPED2 AFF1 PAN3 SHLD1 TBC1D2B LGALS8 SLC6A20 B3GNT5 GNPDA1
Column: 12864_2025_12304_MOESM4_ESM.xlsx-Table_S4K_CPP_MAPTvsHC-Unnamed_1

Genes (334): ZNF689 ARHGEF25 KCNJ8 PPWD1 CTDSPL AGPAT5 LITAF HASPIN PLAGL1 TAF9 IDI1 HHEX DNAJC30 PGM5 MS4A2 DHFR PLN PATL1 ZDHHC13 BUB3 NOVA1 SMPX CD44 ENOSF1 CTSH RAD51 ARPC5 CNTROB SLC39A9 BICRA DNAAF6 VMP1 CXCL11 CABLES1 ANAPC4 ZNF275 COPS3 ITGAM POLR1C GRID2 CDC42SE2 ARHGDIB SMIM15 SMTN LRRC58 PDCD4 RASL10B ITGB2 SNX10 SLC15A3 ELN DENND4C CCR2 CCNA2 TRIM52 SLC2A13 ANKZF1 DCLRE1A OGG1 PALB2 PRDM1 NEB SEC11A RSPO3 MIF4GD ELMO1 RNF141 MDGA2 CCDC102A MAP3K8 IGSF6 TRMT13 TLR5 SUSD3 MB NRROS TMEM86A TSC22D3 SAMHD1 TENT4B STAT4 RRP9 SHKBP1 ZAP70 LHX6 RCSD1 RBMXL1 ZNF784 REL MIMS1 ERCC3 TBC1D20 BTC FAM124B KANK4 ANKRD34A SSPN CH25H RGP1 UBASH3A IL10RA RHEX GRB2 PCOLCE2 TAF2 PKIA BIN2 GORASP1 IL1A ZNF862 RAI2 ANKRD10 MACROH2A2 DIMT1 WDR77 FOXD3 TMEM273 P2RY6 ERAP2 APEX1 TSC22D4 SNX30 CDKN1B MTA2 PFKFB3 FBXO7 FCER1A EVC PRIM2 ANKRD55 TNRC6C CBLN4 ST8SIA4 SELENON PACC1 TMEM80 ITGBL1 EEF1AKMT3 GBA2 SH2D6 MIS12 MGAT1 LIF SLC9C1 ERP29 CD96 TFRC NTPCR SIX5 AIFM1 LYRM4 PRKX FOXJ3 ARF6 GLI2 OSTC RASD1 ADAM17 EIF4EBP2 RFWD3 CNOT7 GART MTDH TMEM200B MITD1 PLAC8 AKIRIN2 SLC16A1 TAB3 KREMEN1 GAPT PDRG1 DCAF6 WDR45B SNX22 GNAZ CCDC87 MISO1 THRA LPCAT2 SMCO1 COL4A5 PAFAH1B2 RGS18 MYOM3 GIMAP8 HMGN5 KLF7 EPN2 LDLRAD3 CAPRIN1 CXCL16 CDKN2AIP ARHGAP4 IL23R NECAP2 TCEAL9 BTBD1 CD68 CASP8 ITGA4 GALC PRMT2IP CD93 OSTF1 GATA3 CD99L2 CIMIP2B CEP95 TSPAN13 SPRYD4 ERP27 FSTL1 GNAO1 DHX15 LRIG1 MICU3 IVD GMCL1 CPE DCAF12 PPAT NSMCE2 RAP2C KICS2 ZNF112 PSMA4 ZC3HAV1L HOXA10 SH2D3C MYL6 KIF15 THEMIS PLEKHB2 PPIL1 DTWD2 LRRC3 UBXN4 TRMT10A PDIA6 CD28 PAPOLA SYK MALT1 GPN2 CD34 FUS ADORA3 THPO GPX3 PODNL1 GPANK1 IL27RA LPAR5 ACTR2 KCNJ6 SNRPF XAF1 GDNF KIFC1 WAS CD3G PPP2R2A ENTREP1 ORMDL1 ZNRF2 DNAJB2 RCN2 CDK1 PSPH HNRNPD PLCL2 TMEM209 GAS7 NRAS DSTN CLEC4D SLC6A16 DUSP3 GSDMA LTBR SPI1 IL2RA VSTM4 ITK RBM12 IRAG2 TBPL1 CDK5RAP1 PIK3CG LFNG HSP90B1 CNNM1 GRIP1 STAT1 PGK1 HEXIM1 FNDC5 RBM14 DNAAF8 ASPA PINX1 PTGIS CCDC9B OSGIN2 USP3 DNAL4 NIT1 UTP3 B3GNT5 TAF1D CD180 SGMS1 ACOT7 GTPBP8 PCYT1B IMPA1 KITLG POLA1 EGR2 MOK ZNF384 NOP16 TPPP COPB1 WWTR1 DNA2 MCM2 IRF9 PPA1 FMO4 WDR47 HARS1 TMEM178B
Column: 12864_2025_12304_MOESM4_ESM.xlsx-Table_S4L_CPP_MAPIvsMAPT-Unnamed_1

Paper: PMC12784533 (part 2 of 2)
